Paper: PMC9533693
Source: Rummagene, which extracts columns of genes from supplementary tables. Genes are given as human symbols even where the study used another organism, and not in the table's order.

Column: MOL2-16-3436-s001.docx-3-Gene_protein
Caption: [20], or designed in psq assay design 2.0.1.15 (Qiagen), are given in the Table **S1**  Fig. S1. Relative expression of AR in the fresh‐frozen tumours collected in South‐East Sweden. Fig. S2. Analysis of AR CN changes influence on overall survival in the FFPE Linköping cohort (Kaplan‐Meier log‐rank method). Fig. S3. Survival analysis of IDH‐mutated tumours from TCGA. Table S1. Primers used for the methylation analysis of the promoter region of AR and amplicon specific annealing temperatures. Table S2. Mean methylation values for each analysed CpG site within the AR promoter region from the fresh‐frozen cohort. Table S3. Results of Spearman correlation analysis between methylation of 17 CpGs in the promoter of AR and AR gene expression. Table S4. Spearman's correlation of AR protein expression and 9 selected proteins; TCGA cohort (60 females and 90 males)  Click here for additional data file
Genes (9): EGFR BRCA2 MSH2 CHEK1 CHEK2 ATM MSH6 TP53 RAD50
